Source: Rummagene, which extracts columns of genes from supplementary tables. Genes are given as human symbols even where the study used another organism, and not in the table's order.

Genes (17): FAU HTR1E RPS13 RPS15 RPS16 RPS17 RPS18 RPS19 RPS20 RPS21 RPS23 RPS24 RPS25 RPS26 RPS27 RPS28 RPS29
Column: SC-015-D3SC06390A-s001.pdf-0-S12

Paper: PMC10988628
